Source: Rummagene, which extracts columns of genes from supplementary tables. Genes are given as human symbols even where the study used another organism, and not in the table's order.

Genes (6): APOB PCSK9 ANGPTL3 ALAS1 SAA1 APOC3
Column: gutjnl-74-9.nxml-Table_1-Target_gene

Genes (6): AGT LPA ALAS1 PCSK9 TTR ANGPTL3
Column: gutjnl-74-9.nxml-Table_2-Target_gene_to_inactivate

Paper: PMC12418549
